Paper: PMC13780473 (part 3 of 3)
Gene lists read by software from the paper's tables and supplementary files (Rummagene). Names were converted to human gene symbols, whatever the organism studied; row order is not kept.

Column: TASN_A_2754640_SM7977.xlsx-Table_S6-Table_S6_Results_of_GTEx_eQTL_Validation
Genes (63): COL18A1, KSR1, SMPDL3A, NAAA, PVR, PRKD3, VCP, SLC5A11, BTN3A2, FCRL1, MAN1B1, LILRB2, RNASET2, TUBB2A, CD55, MERTK, LIPA, CCNA1, ULK3, LYG1, PTK2B, ACP5, NUCB1, CD300LD, EPHB4, FBN1, HLA-DQA2, CD93, ACP2, MAPK3, DDO, PSMB9, ATF1, STK32C, CDK10, SERPINB10, TRPM4, HTRA3, DAGLB, ADHFE1, LIG1, CD151, CHRNB1, LILRB4, C4B, RHD, TNFAIP6, SCGB1C1, TPMT, HYAL3, NCSTN, MAP3K13, MPZL3, CHI3L2, LMTK1, LILRA5, MGMT, WFIKKN1, HLA-DOB, BACE1, SIDT2, CSNK1G1, SIRPB1

Column: TASN_A_2754640_SM7977.xlsx-Table_S9-Unnamed_2
Genes (8): SPP1, LGALS9, NRG2, GAS6, NAMPT, NRG3, NRG1, PTN

Column: TASN_A_2754640_SM7977.xlsx-Table_S9-Unnamed_3
Genes (7): HAVCR2, TYRO3, INSR, PTPRC, PTPRZ1, ERBB4, MERTK

Column: TASN_A_2754640_SM7977.xlsx-Table_S11-Unnamed_1
Genes (69): CALM3, IMPA1, BTN3A1, CRIM1, THRA, NCSTN, MINK1, CDK5R1, FGFRL1, PSMB9, CDK10, CSNK1G1, FCRL5, HABP4, GPX3, ICAM3, BST1, PVR, CCR6, PARP4, SCGB3A1, BLK, CXCL10, STK32C, TYK2, CHI3L2, TRIB3, LTBP2, MAN1B1, RHD, TBK1, HLA-DQA2, NUCB1, FKRP, TCN1, NR1H3, PTGDR, RPS6KL1, AGER, MAPK3, NR1D1, ITPR3, SLC22A4, HLA-DOB, TPMT, WFIKKN1, ADORA2B, CDC7, RPS6KA2, NR2F6, SIGLEC7, MAP3K10, GGH, APH1B, ACP3, CD151, RNASET2, PARP1, GSTT1, TRPC3, EFTUD2, KLHL8, PTK2B, EPHB4, PLD2, DSTYK, NLRP3, ADM, ECE1
